Source: Rummagene, which extracts columns of genes from supplementary tables. Genes are given as human symbols even where the study used another organism, and not in the table's order.

Genes (101): ACTR10 AKT1 AP1G1 AP2B1 AP3M1 AP3M2 APBA3 ARF3 ARF4 ARL4A ARL5A BCAP29 BET1L BMAL1 BNIP3 CLTC COPG1 CPLX2 EGF ENAH ERP44 FEZ2 GLE1 GOSR1 GSTK1 HNRNPA1 JAK2 KDELR2 KIF2A KIF3A KIFC2 LAPTM4A LMAN1 MAPK1 MXI1 MYH10 NPM1 NSF NTRK2 NUP54 NUP98 PAFAH1B1 PCLO PEX7 PPP3CA PPT1 PREB PRKCI PRKN RAB11A RAB15 RAB18 RAB2A RAB34 RAB3D RAB40C RAE1 REM2 ROCK1 RUFY1 SCAMP5 SCRN1 SDAD1 SDCBP2 SEC13 SEC22B SEC23IP SEC61A1 SERP1 SLC1A3 SLC25A10 SNAP23 SNAP25 SNX15 SNX16 SORT1 SQSTM1 SRPRA SSR1 STX3 STXBP1 STXBP3 SYT1 SYT4 SYTL4 TAP2 TIMM10B TIMM22 TMED10 TMED2 TNPO1 TOM1 TOMM70 TRAM1 VPS26A XPO1 YIPF5 YKT6 YWHAB YWHAG YWHAH
Column: pone.0018613.s004.xls-Sheet1-Unnamed_2
Caption: ontologies. Of these genes, ∼50% (60/125) have more than one miRNA predicted target sites (**Table S2**)  List of 125 rat genes which are enriched for Transport and Secretory Processes with their corresponding putative miRNA regulator.(XLS)  Click here for additional data file

Paper: PMC3072418
